Gene lists read by software from the paper's tables and supplementary files (Rummagene). Names were converted to human gene symbols, whatever the organism studied; row order is not kept.

Genes (9): C3, C2, C6, C12orf57, C4A, C5, C7, C9, ID1
Column: v1.xml-Table_1-Cassette_structure

Paper: PMC7814401
